Paper: PMC10873646
Gene lists read by software from the paper's tables and supplementary files (Rummagene). Names were converted to human gene symbols, whatever the organism studied; row order is not kept.

Column: pnas.2310430121.sd01.xlsx-YAP-MAML2-phase_separated-gene_name
Genes (1854): VCAN PPM1L YPEL3 TBC1D9B SLCO4A1 AGPAT4 ZMAT1 DCDC2 ENC1 CMIP AGBL3 GPC5 MOV10 SEC61G SERPINF1 PHLDA2 TECTA MPP3 IFIH1 CYP51A1 ZBTB49 ZNF516 CFAP53 DKK3 PAQR9 TC2N RRAGB TXK CDON CKAP2L LINGO1 IFIT3 ID1 IGFBP3 ADA TMEM37 CLCN4 S100A4 ADM5 PRICKLE2 PLA2G6 TNNT1 METTL24 MLST8 ENHO ADAMTS16 PLTP CTC1 ANK1 ADM RASAL1 CRACD CPA2 FOXQ1 GNG11 APOC1 LRFN1 IFITM3 CORO6 KRT18 TNC GRIK5 GRIP2 MOSPD1 PPP1R16B SMCR8 GPR61 NEFL NEURL1B SRRM2 PLAAT3 RBMS3 NES GPR50 SORBS1 TMEM141 SARAF BAIAP3 TMEM161A SPRY2 SPOCK1 CDKN2D DPAGT1 CITED2 NPC1L1 IGFL4 DIS3L2 COL5A2 KIAA0319 RUBCNL ARID4B MGAT3 TSPYL4 MSMO1 FSTL3 H4C5 GGACT ZFAND2A KCNJ14 EGFR WWC2 ZNF365 TEX14 PAQR8 AKAP3 TRAF7 CHRNA3 IFT140 PDLIM1 KRABD5 NHS CLTCL1 NHERF2 TNFRSF25 ENPP4 DNAL1 IFI35 BRSK2 SLC9A5 DOC2A ZFYVE28 NAGA B3GNT2 ZNF385C S1PR1 IGDCC3 PELO RPRM SDC2 ACTA1 RELL2 SCIN RAB3A FIGNL2 ITPR1 TENM1 ZCWPW1 PYCR1 ZC3H12C PTGR3 KCNN3 NUTM2E CIRSR ADGRA2 SPARC NPY H3C10 PLA2G4A PIEZO1 EEF2K CRACR2A MOAP1 BMP5 BHLHE23 MMP15 ZNF711 MSRB3 ZMYM5 VPS4B ATP8B3 ABHD14B PFN4 SPDYE6 NDNF CNOT4 VCPKMT IFI27L1 CUL9 KCNA3 CACNB2 MAP1LC3C CAVIN1 UNC5A PLCH1 TFPT MAP3K7CL GKAP1 IL32 ZNF583 TPBG SMIM10 SMC1B PACRG SYT6 SELENOS SULT1C2 ESRRG NEK11 BTN2A1 CAD CPA4 LUM KCNG1 SERPINI1 RND3 ERFE NFKBIA ARHGEF19 HAP1 DTNB MYH2 BTBD19 LAMC3 DEPTOR AGAP2 PLCD3 NRG4 FBLN2 PLXNA2 IRF1 KMT5A NRXN3 CECR2 MB21D2 METRNL CASTOR2 GPNMB ZNF304 RNF150 FRMPD1 SLC7A3 HEY1 SAXO4 ZFYVE1 FREM1 SNCB MAP3K20 SMTNL2 COL23A1 TSHZ1 HTRA1 ARAP3 CAPN6 JAK3 LLGL2 MED12 SEMA4G MOSPD3 SHANK1 PPP1R14A KCNN1 TRIM66 ZNF654 CHST8 FAM43B ETS1 ZNF721 VAV3 IZUMO4 VASH1 ITM2A CSPG4 CRLF1 ELFN2 ATF5 GALK1 ZNF461 CD37 MAP6 DACH1 ADAMTS7 HCN4 KCNJ4 HSPA13 KLF5 RASGEF1C FAM78A ZFP36 DNAH1 SYDE2 NUAK2 DNAJA4 SLCO5A1 GPT CAMKK1 BMI1 MAPK4 TBC1D12 GNAO1 ARID5B CFAP210 C1orf162 TRIM9 NMRK2 NKX3-1 CLIP2 ATP1A3 CPNE7 CAV1 DDAH1 KIF21B ISG15 ARMH1 PTPRF MIMS1 UTP3 SCUBE3 EDDM13 KIF27 FOS SHD SLC48A1 ZNF211 PRKDC OCLN LRP2 KIF17 GYG2 HOXC4 TPGS1 TANC2 DMBX1 PTF1A TMSB4X SGK1 H2AC13 TKFC SEMA3D ERRFI1 GPLD1 STAC2 RPH3AL EPHB3 CDC42BPG TAC3 GCNA SLC7A8 CEMIP CCDC62 PDE3A PHC1 CHST1 PDE1A DMD INA ABCA2 KRABD2 WNT6 ROBO2 EMP1 PAX2 SMPX HHIP ZDHHC22 ADAM22 ANO8 DIPK1B CAMK1D CACNG6 CDKN1B CGA AHNAK2 PTPRB ZNF423 PRDM6 ABCB5 COL6A2 IQGAP2 NCOA7 RAP1GAP TNFRSF13C TMEM236 ZNF432 TNK2 BTN3A1 MYT1 FBXL16 GRIN3B EMILIN2 ZFP2 LIPH NEBL SPTSSB PAMR1 ZNF552 IRF7 C1GALT1C1 ZNF230 SNAI2 ITGA9 LRRC17 NMI CLK2 CDK18 CRYBG1 ZNF134 YY2 LRRC3 CACNA1B SOX4 F12 MYCL TRABD2B ZIC3 TRIM47 RPRML RFX6 GABRD ATP2A3 DDX60L CFTR FGFR4 KAZN TSSK6 PLA2G4C HOXA4 MRC2 LIG4 TOR1AIP2 PLAT ZNF180 FOXD4 ZCCHC24 NPPB RNF213 CHTF18 PYROXD2 GALNT16 LAMC2 DNAH11 DHX58 SH2D2A MED26 TGFB2 TMEM63B MICAL1 GPRIN3 MYC PACS2 TBL3 TMEM115 FBXO41 PARD6A SLC17A7 MPI ZNF771 P3H2 TMEM130 DLX1 LOC400499 SMARCC2 DLGAP4 AGRN MLXIPL MYOF ARHGEF39 OLFML1 ZNF487 ALPG CCDC88C PDGFB APLF EGFL7 PPP2R2C MAST1 TRIM5 SBSPON SESN3 SLC1A1 ADAMTS3 BCKDK ISYNA1 SCG3 TNFRSF12A CTSO STK17B HES7 PCOLCE UNC5C RASL10B CD59 CCN2 PLEKHH2 ALKAL1 DST KCNQ1 SALL4 CHD7 NLRC5 PKDREJ BCOR PLXNC1 PGGHG ZNF256 PARP9 SH3GLB1 USH1C GASK1B RTN2 PTPN18 CASS4 THBS1 DPH6 FZD6 RIPOR2 NT5C2 OAZ3 ME3 SLC16A4 APEH NLRX1 SHH PPP1R1C BDNF RHOBTB3 RYR2 IDUA ASS1 JAG2 PEX39 KLF9 LSM6 SYF2 SYNC RNF169 IGFBPL1 MAFF PRICKLE3 OXLD1 CENPN JUN TPCN2 ZFX PTMS CILP2 BARX1 IGFBP5 PRDM16 ZNF695 SYT3 POU3F3 GDF6 NID2 MROH6 HDAC6 INSM1 GTF2IRD2B GRID2IP EYA1 TEX15 ABCC1 COL3A1 TMEM187 ZNF547 GRIN2C INHBE CNTFR TSPAN7 PORCN KLF14 ANKRD13B PCK2 HOOK2 SORCS2 ZDHHC11B WNT3A ST8SIA6 RTN4RL2 SLC38A2 DNAJC3 H1-2 SLC43A1 TUFT1 OSER1 ZNF862 EML3 AKAP6 DEAF1 CACNA1H SEMA5B MAPK12 KRT10 AFF3 LCN15 PARD6B COL27A1 MXRA8 SREBF1 LINGO3 A2M SECISBP2L FIBIN PIK3C2B RADIL H4C8 TIMM23B SMIM43 SEMA3C VIT FOSL2 HLA-DMA PLXND1 CDKN1C OGDHL USH1G KRT4 ZFHX4 SLC33A2 NPAS1 ATP5IF1 SDK2 ARSJ HLA-DRB1 COL25A1 ICAM5 ANKRD1 REM2 IGSF9B RAMAC RHBDL3 PTP4A3 BCL10 TBL1X PIK3R5 GPC1 EP400 TMEM94 FUCA2 USP6 COL9A1 BMP4 PIGO COL12A1 TVP23B AOC2 OPTN CEBPD TNIK OVGP1 CLEC4F APLN CPQ TRIM23 ZDHHC8 GPAA1 YAF2 TMEM158 H3C2 C1orf52 KISS1R REEP3 TMEM9B ARHGAP8 IER3 PLK2 SUMF2 CRAT KIAA1549 SYCP2L CCDC89 ITPR3 SAMD9 EHD2 POLN SOCS3 SFRP1 SLC29A4 CASKIN1 ZNF112 DAAM2 ITGA2B IL6R FASN C4BPB MED30 TERF2IP KRT17 NR1D1 ABCA7 CA2 ONECUT1 CDCA2 KCTD19 GABBR1 PAG1 TCAP SHANK3 HS3ST3B1 CDKN2AIP ACSS1 PTGES2 COMMD3 KLHL4 ARRB1 ZNF350 CLGN PADI2 ARVCF EMX1 MZF1 TMBIM1 RMDN2 AMOTL2 TLL1 INF2 VASH2 FXYD6 KCND1 KRT84 PNPLA3 IL11 TRIM38 FBN3 ARHGEF17 FSCN1 TRIB2 CYP1B1 DPF3 CXXC5 HMCN2 NAGLU NKD1 LOC728392 BST2 BOC ENY2 CCN3 FAT3 OAS3 WHAMM NICOL1 DBNDD1 C8orf34 HS6ST3 ENTPD5 NKAIN1 BTN3A2 KRTAP19-5 SC5D SRMS TSHZ3 MTG1 DAGLA TINCR FBN2 BEX1 SYN2 SPTBN2 UGP2 IGFL2 PLCL1 PPARG RAPH1 TLCD2 BEX5 GIPC3 SYT7 HLA-DPA1 LTBP4 IGFBP7 NPR1 CCDC61 DNAH12 SLC24A4 FARP1 MRAP2 WDR27 SLC4A11 ADORA2B EXD3 SULF2 CPT1A TAF1C ANKRD9 HECW2 PRKCA NBEAL2 CDH10 CDKN1A KCNQ2 NOC4L FRAS1 BEST1 BASP1 EPHA4 SEPTIN3 SCAND3 TJP3 GJD3 THAP2 PPM1H FOXC2 MYO19 OTOG ZNF726 SHROOM3 LEKR1 ZNF92 PITPNM1 GPR153 MFHAS1 MEIS3 ENTREP3 SMPDL3A ORC6 HCN2 UTRN PDE5A H2BC5 RAPGEF5 SNAPC1 RGS7 SPOPL ZNF383 MBNL2 TEAD2 SLC16A8 SERINC1 TSPAN19 ELFN1 SEMA6D RAPGEFL1 RAB3D HBQ1 ZC2HC1C KAT6B MTHFD2L COMTD1 HOXC12 ARHGEF6 KATNA1 TSC22D3 STON1 SEMA3G PAQR5 UBE2A APOBEC3C FBXL8 GALNT18 TEP1 TFAP2A TMEM266 NAA80 CAND2 ACYP1 NPR3 ASPHD1 PALM2AKAP2 NCOR2 ITGA11 SALL1 OBSL1 SMAD7 ITGA1 HSPG2 GJB2 RASL10A LMO7 CHCHD5 SMIM5 CREBL2 LRATD2 PGF SH3PXD2B PBX1 ISM2 TES RNF125 FSD1 ANKAR MYOCD EBF1 ARL2 POSTN MEI4 DNHD1 TFAP2C MOCS1 CCNB3 ADARB1 MMP16 SYN3 SPEF1 RHBDD1 KLF7 MYEF2 ZNF837 OSCP1 DHRS3 NOS1AP FBXL3 AJUBA TKTL1 SRGAP1 MYLK3 H2BC12 ITGA4 SNN STAT6 HSD17B8 MYRF PDE1B EBF4 IGF2BP3 ENTPD2 H2BC4 EPSTI1 SATB1 SLC2A3 ANKRD34B MEGF6 DLX3 TYRO3 FAM81A ZNF703 WEE1 FEM1A ST3GAL1 SNX16 LAMA5 SLC22A23 PCLO MLLT11 HES2 NFKBIZ PLEKHG4B GSTM4 TAF7 PLEKHA3 PLEKHH1 L1CAM SUSD4 MYO15A CCL20 FRMPD3 GCNT2 LYSMD2 DCAF4L1 ZNF84 PDE2A NUDT7 FHOD1 ZNF488 KIT NUAK1 GADD45G MITF PTGER2 RAB24 PLA2G15 MAGOH ANKRD6 CTXN1 OBI1 MARCHF1 POLR2J3 C11orf96 PFKL EHD3 FES MELTF TRPM4 LRP4 MEGF11 ADCYAP1R1 DNAI4 ZNF467 IDI1 ARRDC3 PRKG2 STARD8 MME PRKCD NECAB2 STUM ADAMTS13 HSD11B1L PTAFR LIN28A FHDC1 POMZP3 S100A10 PIH1D2 GAD1 SLC25A25 IDNK TMC6 KCNQ5 TLN2 BTNL9 CDH3 PRDM8 ZSWIM3 HOXD9 SLC22A31 PHACTR3 ADORA1 TMEM229B HOMER2 CCBE1 MGAT5B ITGA3 HUWE1 HIVEP3 ADCY3 SEMA7A SLC39A10 GIPR CCDC78 SMYD2 S1PR5 LRIF1 PLCD1 COL4A3 TMEM171 SEMA6A COL1A1 ERBB3 HIC1 NDUFB8 RUNX1 SLIT2 CHIC2 YAP1 CDK6 COL13A1 NAPRT TMEM121 SPSB4 RRAS ALDH16A1 ZNF14 CHD2 SLC39A4 STAT1 RTN4RL1 ST6GAL1 NAV1 NOXA1 PHKA2 SLC6A9 PITX3 UNCX AUTS2 RASD1 TBXA2R GPC3 SLC6A6 FBXL6 CPAMD8 KLRG2 SLC16A12 CCDC57 SYT14 RHCE NTN5 SH2D3A TSPAN18 EEPD1 ADAMTS1 CNTNAP1 PRNP TGFBR3 ZNF608 RNF6 LRP1 IFRD1 LENG1 SHLD3 ADGRD2 B3GAT1 TPPP3 ERAP2 HPSE ZNF473 TNFSF4 PPARGC1B ADAMTS2 P3H3 DTX3 CDKN2B COL5A3 APOLD1 SVEP1 CDH1 TEAD1 RET HES4 ETV5 LPCAT4 MCOLN3 MPZL3 ADAMTS5 COL5A1 P2RY1 CKB SPOCK3 WNT16 LRRC20 CLU TBC1D4 SMPD3 REST AARD GRID1 ST7 CLDN1 HMOX1 FGFR2 FKBPL NCAN RAB9B ADAMTS20 SEMA6C GUCY1A1 SOX8 LPAR1 SDK1 BRINP3 SYPL1 SHCBP1 RND2 COLEC12 VWDE PSG4 ARHGAP28 ADGRF3 COL24A1 DPYSL5 FAM186B LIG3 DACT1 ROM1 PRRT2 EID1 ADCY1 LOC102724159 TAF13 CEP19 DUSP1 LGALS1 NR2F1 PLXDC2 SYNGAP1 DNAJC15 TLCD4 NRCAM MAP3K6 SHISA8 ADRB1 TFPI2 ARK2C CD36 TIPE1 ADAM11 PRSS23 PRRT4 RGS4 CXCL12 GNG4 TMOD1 ZNF268 SMOC1 PSTK GTF2A2 CHSY3 DOCK6 DEDD2 ZSCAN16 SLC8A1 MYO16 EIF5A2 TRIM56 ADGRB1 ZNF503 ODAD1 TMEFF1 ITPR2 B9D1 INPP1 PNPLA6 CERCAM CXXC4 DTNA ECH1 ING3 FLT1 NOTCH3 ARG2 MMS19 RGMA COTL1 GHR RORB ADAMTSL1 TMCO1 ZNF792 TSPAN8 NEB SOX12 PPP1R15A KDM1B H3C6 ONECUT2 LZTS1 LRP8 PKNOX2 RPL17 C5 ALPL BRME1 SH2B2 NGEF MVB12A HEXIM1 DGAT1 SLC7A7 BUD31 DNM1 ZIC2 TRIM65 GMPPA ATG16L2 ANXA3 SLC5A12 SOX21 ZNF615 RASSF9 PARVA TMEM74B SHISA3 OLFM2 FOXP1 ASIC1 ZHX3 TTC32 C1QL4 SLC27A1 CREB5 ANKRD34A TMCO6 LAMA1 QARS1 CCDC3 GNG7 ZNF493 A4GALT SEPTIN4 CRIM1 CLK1 TNNC1 SIDT2 RHBDF2 PSG5 SPATA9 D2HGDH PTPN21 KIAA1549L LRRK1 ZNF263 ITGA8 RNF11 UVSSA LIMK1 NR4A3 WNT8B CLPTM1L ZNF623 SYNPO2 TUBA4A B4GALNT1 NRTN OSBPL10 TMEM143 PLEKHG2 ADAMTS18 HAGHL SBNO2 AKNA CKMT1B SCART1 PANX2 NKX1-2 CACNA1G IFIT2 BMP8B HBEGF SZT2 S100A2 CYRIA IDH2 KRT8 BCL2L1 CCN1 SH3RF3 DUSP9 HTR6 POU3F2 STX11 PTPRU MCC DDN CRYM H2AC15 ITGB8 DKK2 ATXN7L1 SELENOK UTF1 SERINC2 SLC10A4 ANXA2 RELB MEIS2 HAPLN2 SH2D5 ADAM23 MT-ND3 TLE2 RASA3 MAMLD1 ATP11A ZBTB37 SRD5A3 ZBTB46 PRRG4 CCDC184 SBK1 METRN COMP GLRB TSHZ2 FBXW12 GAREM2 BACE2 OBSCN RCN3 TMEM269 SNTA1 LHX4 SLITRK5 CD200R1 TRERF1 CARD9 EML5 CACNA1D TBX6 RASGRP2 TIGD3 FBLL1 WNT2B TTR RAB11FIP4 PIK3CD TRPV4 TRAPPC2B FAT1 KATNB1 PLCG2 C1orf226 PSG9 RNF152 PRSS12 MECR IGFBP6 GALR2 PCDH9 PKIA MDGA2 TAS2R4 PHOSPHO1 SYT11 SAMTOR KCNC1 FDXR LOC101929614 LMF1 DTX3L ARHGAP32 PTPRD LMCD1 TXNDC12 EBF2 ABTB3 MLYCD SPON1 ABCG2 PDGFC HOXD10 ZNF692 LIN54 NXPH3 ATP5ME SHANK2 TESMIN TAPBPL DOCK1 LRR1 SNED1 MAP2 TCHH FGD1 NYNRIN AP4M1 PIM1 CKMT1A OAZ2 PDE4A TBC1D17 GAS1 FBRSL1 CACNG5 CNTNAP3 ABCG4 SRGAP3 ZNF155 ESAM TUBB4A DDIT4 ARC AK5 TPP1 DBP MYH1 ABCC10 GDF10 GPRC5A TNXB HDAC4 CORO2A FKBP1B PLEKHG1 H2BC15 IRS4 AFAP1 SYNGR3 PDE9A NR2E1 ATOSB CLMB NDRG1 ZNF35 RTL5 H2AC11 SRCIN1 CDKL3 H2BC21 EIF2AK2 TOGARAM1 C19orf38 GMIP DMRTA1 ACBD7 EPHX4 HJURP CRABP2 PRR16 DNAJB2 SCLY SLC67A1 FAM131C TUBA8 SCUBE1 LRRC4 FOXB1 RAB26 MATCAP1 NUMBL PACSIN3 KRCC1 VEGFB TMTC4 MPZ SLC37A4 ATF3 COLQ RARG H2BC17 ANO7 RAB21 ZNF543 CATSPER2 NTRK1 TTYH2 BAAT IFI6 SYNE3 ZNF430 PTGS2 H2BC11 MXD1 FAM174A HRK SPEN MMP17 ADAM19 MAFA APRT LRRC37B SMPD1 MTA1 TMSB15B DNAJB1 CAMKV DDX60 SCARF2 DCT HLA-DRB5 NOTCH1 DNAJB9 ZNF408 NEK8 SAXO2 AMPH PXYLP1 ZNF804A UNC5B PDLIM7 DNAJB4 ZNF140 ABCA1 PSMD12 PPFIA4 RBPMS2 ITPK1 ALPK2 HPGD PTPRS ATOSA NFATC4 INHBA CA11 LIN7B SEC31B CHST6 ARMC3 PDZD7 PIP5K1B PTPRE ART5 ARHGEF4 KLRG1 TRIM6 LATS2 INPP5D MAPK15 ACTBL2 QTGAL PROCR ABCA8 IL17RD DOCK4 S100A13 PDRG1 ARMH4 UQCC5 TAPT1 CREBRF SATB2 SOX18 KREMEN2 FIBP PREX2 BCL9L PALD1 KRTAP19-1 ITM2C KANK3 HIP1 HAND1 MN1 WNK2 GNG2 SH3GL2 TRIM67 ROR1 LGALS3BP SEMA3F SCN3B LPAR3 MED10 TXNIP COXFA4L2 NT5DC2 PKD1 SNIP1 RAD9B CACNB4 RAB12 SLC2A12 EPHA8 RAB22A RAPGEF3 MID1 OLR1 PNMA1 ADGRF5 GAA PRDM1 PYCR3 LRP1B MEGF10 KLHL29 C1orf116 SLC38A3 ADGRB2 ANKRD36 RND1 GALNT6 GAS6 LARGE2 BMP2 PITPNM3 B4GALNT4 HSPA2 GREB1 OSBPL3 H2BC18 COL16A1 DYRK1A KLHL31 DNMT3B VSIG10L SLC47A1 MRPL12 BABAM2 REEP6 CLMN TPM1 MAGEH1 EID3 GDPD5 FZD4 SLC6A19 NOX1 WDR54 FCHO1 RCOR2 FZD10 HOMER3 ECEL1 CHMP1B H2AC6 FLT4 PLBD2 NAT1 RAB3IL1 ADAMTS6 KNDC1 SLC6A1 ADGRE5 ZNF226 GPR135 ALS2CL NDUFA11 FNDC10 ARL8A STARD9 GRB10 PLLP DISC1 TMEM17 FN1 ATXN1 HPCAL4 SHISAL1 GXYLT2 GRAMD1A PPM1J NCAM2 MATN4 MACROD2 KCNH3 GALNT12 MRPL33 BBOX1 ADGRL1 LPCAT1 BHLHE40 AHR SYTL1 NSG1 SELENOT GNAL UCP2 SEMA4A DGKA ABHD4 NXPH2 ZNF674 ESR2 FLRT3 TAFAZZIN RIT1 NLGN2 ARSA MATK NHSL2 MYOM2 MAN2B1 TERT CLP1 RNF144A CCNA1 BBOF1 C5orf63 FUOM BFSP1 LRRC75B MAP2K6 OLFML2B GAP43 RNF157 FOSB GDF7 NR4A1 HMGCS1 CIART HOXD11 GADD45B CSRNP1 EFHD1 EFR3B TMEM145 NOVA2 ZNRF1 SAMD4A PLD2 AMOT C1QL1 PLPPR3 ENPEP KLHL3 LAMB1 PLAC8 CNTD1 ASXL3 COL2A1 VARS1 PRUNE2 SYNE1 DLX2 HAS2 ZNF26 YPEL5 IFI27L2 DNAH5 HSF4 TTYH3 SAP18 DKK1 TMF1 SLC38A4 ZSCAN18 ALDH1L2 TNMD JAG1 NTS G6PD SOX5 MUC19 ATP1B2 MAF TMEM79 TCF24 MDM2 ADAMTS9 EDN1 SKAP1 FAM228B NPTX2 CYP27C1 FCSK ZNF331 CYP4F22 FAM174B OCA2 MAP1LC3B MACROD1 CCND1 SIPA1L3 TLR6 C1orf167 TMEM100 FKBP10 PITPNC1 VIM PLEC MMP2 BHLHE41 NPTX1 MYLK TOX2 RNPEPL1 ACACB PYGM RTEL1 LZTFL1 URGCP CDH23 PARP10 ZNF222 CD14 CAB39L NME4 FLRT1 PLK3 ASAP3 CABP1 LLGL1 DENND1A ALPK3 TENM4 GPC2 MAML2 SEMA6B ADGRG6 BOP1 RCBTB2 JCAD PEA15 FAM13B POLR2I ASGR1 GLIS1 RBMS2 B2M ADGRL3 SLU7 RHBDL1 NUDT18 ANXA1 AMIGO2 PNPLA7 P2RX2 GARNL3 PCGF5 MR1 MYL12A CRIP2 VPS51 CA12 UGT3A2 PLEKHG5 MMP11 NEFM RXRG NEK6 NPAS2 WBP1 NHLH1 TIPARP IGFN1 SHISA4 CHRNA4 PITPNM2 SHLD1 IRS1 B3GALT6 RRAGC ARL4C SYT2 LBH PTGFR

Column: pnas.2310430121.sd02.xlsx-YAP-MAML2-diffuse-gene_name
Genes (1623): MXD1 KIF27 FREM1 PARVA ZNF268 ZNF804A NAGA JAK3 CAMK1D NFIB AOC3 ARL2BP SCARA3 HSPA12A MEIG1 SNED1 H2AC6 H4C8 SLC38A2 MYCL CLGN NID2 MSRB3 SLC2A12 TINAGL1 MMP11 CFAP210 NTS DUSP28 ZNF10 RELL2 CPNE7 POLD2 PHOSPHO1 HAND1 CREG2 LRRC3 MOSPD3 JDP2 DPYSL5 NHSL2 SLC25A10 ISYNA1 LINGO1 LLGL1 TOR1AIP2 DRC12 TUBB4A SLF2 ZDHHC11B TXNDC5 NXNL2 RUNX1 C1orf167 PCK2 MLXIPL IDH3G SELENBP1 LMO2 ENC1 C1QL1 TNXB SH2D5 TBXAS1 PRKCQ TTC32 ANKRD36 TEAD2 ADM ARHGAP23 ITGA8 MAF TMEM94 IL6R SPRY2 VIT MED10 WNT5A CPAMD8 CTXN1 RGS4 KDM1B LHX1 RNF213 SPOCK3 DPAGT1 COL27A1 FXYD6 GADD45B PDZD4 ATP8B3 RND3 BOP1 DNAAF11 ZIC3 MEI4 SCG3 PAMR1 PSG4 PLK3 HOPX CASTOR2 PAQR8 CACNG4 SHANK3 UNC5C TRAPPC2B PPP1R14B COL5A1 CDKN2D GPRC5A HBQ1 TRAF1 EMP1 CERCAM UCP2 SULT2B1 NTNG2 ADRB2 IQGAP2 IL18R1 NECAB2 TIPE1 FZD6 MYRF NOD2 KANK3 SC5D DCDC2 LRAT NUDT7 TMEM187 DLX5 CAMKV PSG9 HES4 ARHGDIG KIAA1549L UNCX RAB9B GAS1 SOX21 TPM1 VPS4B ZNF583 SYNGAP1 CACNA1D ZNF256 DIRAS1 RUNX2 FEM1A ZMAT1 PADI2 ARHGAP28 ADARB1 LOC122526780 NPNT KMT5A PARP9 SALL4 TNNT1 TPST2 ADAMTS2 PEA15 JAG1 CHMP1B LIN28A C1orf52 TMEM258 A4GALT DNAJB9 CAPN6 UTP3 ARSJ SEMA3F SNAPC1 TRAF7 TXNIP LPAR1 RPRM ZNF608 BTBD2 CACNA1G MT-CO2 GSTM4 P3H2 SH3GL2 CLMN PC PRUNE2 DUSP6 DNM3 UBE2QL1 ZIC2 ARK2C NEDD9 IGFN1 KCND1 FAM13B PER3 COL2A1 ADAMTS19 SPON1 UTF1 ZNF516 GNG11 FBLN2 LRFN1 TLE6 ZFAND2A RIPOR2 APOLD1 CASS4 LMO7 GABRD WDR18 FAT3 COMP ADAMTS13 GTF2IRD2B LIPH FLT1 TNFSF4 PLAAT3 LAMC2 VARS1 TRIM7 SEMA5B EMX1 RBFOX3 TSPAN19 ADAMTS9 IDNK VCAN RET TSPYL4 DCHS1 MGAT5B PPARGC1B HLA-DMA TMEM236 RYR2 EDN1 BCL2L1 ATOSB PLCG2 FAT4 ADAM19 DOCK4 RHBDF1 ZNF461 NT5C2 DTX3L MAP1LC3C ARMCX4 ETV5 ATP1B2 CDH1 PALM3 DLX2 RCN3 PGGHG MDM2 GNAL RUNDC3A BTN3A2 ZNF26 INHBE ACBD7 TFEC ITM2C PLEKHH1 ABTB3 MYO1F DKK3 NKD2 MYOF WNT3A SCARF2 PITPNM1 TES NPC1L1 SYN3 TEF DLC1 ZNF596 IGFBP7 TMEM158 YDJC HES2 FGFR4 P2RY11 ARRDC3 GLIPR1 ARMH1 HILPDA TIMM23B SULT1C2 UXT ADAM11 SMAD7 MTG1 TMEM143 CHRNA3 KCNG1 VEGFB GRIN2D CCDC88C CXXC4 STAC2 ROBO2 TOX2 CCN1 SYNPO AIFM2 HECA BARX1 CLPTM1L ZC2HC1C NIPAL1 SCUBE1 RNPEPL1 GSTO2 SHANK1 TMSB15B IFIT2 MATK ENTREP3 NFKBIA ZNF200 ROR1 ZFYVE1 MYOCD CAVIN1 SUSD4 HGH1 GLRB FOSL2 RCOR2 MTHFD2L SLC35D3 ZNF92 SERPINE2 PREX2 RHOBTB3 SERTAD1 TRPV4 LMCD1 NR2F1 CRACR2B ARMH4 SH3RF3 DGAT1 CCN2 SLC22A23 RASGEF1C BMP2 MT-ATP6 ARHGEF6 DKK1 HAGHL ARL2 HLA-DRB5 SLC25A48 CHST6 TNMD CORO2A BROX RASL10A PTGES CKMT1B TRIM56 TAPT1 PWP2 CACNG5 RAB3D PPP1R42 BBOF1 PANX2 CACNA1I ADAMTS5 SPDYE6 RELB TNNC1 C11orf96 LRATD2 GUCY1A2 AMOTL2 HOXA13 MT-ND3 HSD11B1L SLC19A3 MYLK3 TLE2 ZNF84 MEGF6 HOMER3 DDIT4 ALS2CL FBN3 OLR1 RIN2 HHIP CDH10 ADCY1 CYP4F22 TECTA ZNF654 ARID5B NUDT18 SLC44A2 PLD2 TBC1D12 OXLD1 PRSS12 TBC1D5 PPP1R1C PRKX PITX3 BMPER ZNF711 ARNT2 BACE2 SYT14 MYO15A GALK1 GADD45A WWC3 RTN4RL1 ADGRB1 ITGA4 FOXA1 OLFML2B TRIM52 TBXA2R IFIT3 AGRN ZFP2 NAA80 RHBDL1 ST8SIA6 PKDREJ CFAP157 RXRG MSMO1 FES ANXA3 ZFPL1 ATOSA MGAT3 COL3A1 PIM1 CD200R1 SLC16A12 SKIL ZNF385B HIP1 DNAL1 TMEM145 TEX15 PLAC8 CHIC2 NES ASL ECH1 THAP2 HMGCLL1 NUAK2 C1GALT1C1 EFNA2 TMEM266 ARHGAP8 AARD PRKCD GALNT12 FBXW12 DMGDH LRP1 ZNF503 NOTCH3 HMGA2 H2AC13 FAM131C DCT GRM4 PREX1 TLCD4 GPNMB ENTPD2 GRIN3B NKAIN1 MCOLN3 BTK ONECUT2 SPRED3 RNF150 ENPEP CFAP52 PLPPR3 GMPPA CD24 H2AC11 MAPK12 HBEGF SSC5D ABCG4 NPAS2 TMEM132E FOXP1 AJUBA SMPD3 PTMS ZSCAN16 G6PD HLA-DRB1 CA2 H2BC4 COL9A1 CLK1 GDF9 ERAP2 SLC11A1 CAV1 H4C5 RTN2 ZNF304 MOSPD1 DACH1 WWC2 DDAH1 SORBS1 TNC MITF MB21D2 EXD3 LCN15 FSTL3 CHRD WNT6 CHD2 H3C10 EHD2 SMPDL3A PKNOX2 MLST8 TLL1 EPHB2 FBLL1 PTPRF MAP6 GNG7 VPS51 LOXL4 NR3C1 IGDCC3 DEPTOR D2HGDH MAST1 NT5DC2 NR1I3 PRKCB MMP17 ABCA1 FASN ANXA1 BEX1 TMCO6 ITGA1 STAT6 POLR2I SLC4A11 SNAP91 C19orf38 ZNF674 GRB14 UGT3A2 SPSB4 IGFL4 FAM43B SPOPL SMC1B COL16A1 MEGF10 PRKG2 FKBP10 LRRC37B PDE4D MYO19 SESN3 SHISA3 PDE9A ALDH16A1 EXOC1L MARCHF1 PITPNC1 LARGE2 TRIM22 MEOX1 TRIM65 SLC9A5 FSD1 CLIC5 SAMTOR FLVCR2 ZNF488 RADIL PAQR9 ZC3H12C ZNF358 QRFPR SLC16A8 KCNA7 FOS DAAM2 PPFIA4 MAGEE1 NEXN MPZ PRRG2 MYH2 MMP2 NRG4 EFHD1 MVP SHMT2 PARP10 NOTCH1 ZNF222 MYC MEGF11 ZNF408 ADCYAP1R1 TENM1 RNF11 FLT4 FNDC10 SAMD4A SLC2A4 TRIM5 MACROD1 OBSL1 GDF7 RAB3A IGFBPL1 AGBL3 PLAT COL12A1 ABCB5 CLU ZNF771 ALPG POMZP3 PLA2G4A SLC6A9 ZNF490 ASS1 FSCN1 GALR2 MDGA2 ABCA2 TMBIM1 PDGFB ADA NMRAL1 AK5 SMIM43 DEAF1 PDE5A NXPH3 NR4A2 MAFA TSPEAR HIVEP2 FOSB KLF15 C8orf34 COL6A2 SMPX IRF1 EGFR PKIA SLC16A4 TBX21 EPSTI1 CXCR4 ATF5 TMEM200B PLK2 EPOR SUSD2 GRIP2 CDC42BPG ALPL WDR54 TMEM171 PPM1L FOXD4 ITGB8 COL23A1 SENP6 TNFRSF13C ABHD14B MYLK ITGA3 SCLY CACNA2D2 ANO4 LMF1 CDKN1C TOR2A SEMA3G RGMA HPSE ERFE HPGD CYP1B1 ADGRF5 PORCN CDKN2AIP ATP2A3 COL5A2 KRCC1 GALNT18 INSM1 PIH1D2 SPATA6 CRIM1 CACNG6 NEURL1B ZMYM5 EEPD1 DMTN DOCK6 WEE1 HSPB8 SYNPO2 PTPN14 APRT CRYM KRT18 TSHZ2 ATP5ME SLC6A6 IFITM2 SERPINF1 PLA2G6 SDK1 RTN4RL2 NIBAN1 BRME1 ARHGEF39 BEST1 NBEAL2 HSPG2 RAMACL CHST8 TBC1D9B KCNC1 LYPD6B CCDC92B P2RY1 PPP1R16B B4GALNT4 SEMA6C KLF10 WDR27 HOXC4 VASH1 TKFC CD59 ART5 RGMB CRLS1 S100A10 NUTM2E MAMLD1 HK2 IGFBP6 MMS19 PCOLCE EPHA8 ZNF14 SLC16A6 OPTN L1CAM CHST1 OAS3 CIART LPCAT4 POSTN ATP2B3 IFIH1 NRXN2 GPRIN3 TMEM161A FBXL3 GDPD5 PTGR2 CTC1 ACTBL2 RRAS BMP4 H2BC21 GARNL3 S100A2 CCNE2 ADGRL1 LEKR1 GHR C4BPB ORAI1 ETS1 PSKH1 NGEF ESAM CREBRF RASD1 NAPRT HLA-DPA1 PDRG1 COMTD1 HMX1 SNTA1 KRABD5 FKBPL ZNF703 TRERF1 RASAL1 NOS1AP LENG1 TFPI2 NDNF TSPAN8 DDR1 SGK1 FCHO1 PPP1R15A SLU7 PTGFR NRIP1 PLCD1 SBNO2 LYSMD2 LATS2 CCL20 KRT8 B3GALT6 HPCAL4 PTPN18 SMPD1 PDE3A KRTAP19-1 MPI FLT3 ESRRG EPHB3 NPPB KIAA0319 PIK3R5 LPCAT1 LGALS1 TRIM23 TPPP3 CAD ZNF773 ATF3 RBPMS2 NRTN FER1L5 REEP6 H3C6 RASGRP2 MAGEH1 SLC67A1 FLRT1 AHNAK SNCG BAIAP3 PLA2G4C CRLF1 PYCR1 CFHR1 SLC22A31 PLXNA2 SEMA3D DNMT3B IRF7 SLC25A25 CSPG4 RMDN2 PDZD7 RHBDF2 NIPAL2 OVGP1 PRRG4 GDF6 CD14 IGFBP2 SPRYD3 GPC2 CILP2 CACNA1H TAPBP TPGS1 SSBP4 IGFBP3 CYP51A1 DEDD2 CNTFR NUAK1 SLC30A10 B9D1 CLCF1 LRRC4 SYDE2 PNPLA3 S100A13 PDE2A IFI6 CDK18 RAI2 LRP8 CKAP2L DBNDD1 AGAP2 TRPM4 SYTL1 CRABP2 PFDN5 COL24A1 ARAP3 ZNF726 ARHGEF4 SLC39A4 FOXC2 COL11A2 PLCD3 VWA1 SLC8A1 IFT140 PLEKHG1 SREBF1 DIPK1B TLR3 ITPK1 RORB TINCR SLC35F1 GMIP DENND1A KIF17 ANKRD1 SZT2 INF2 B4GALNT1 DKK2 ATRNL1 SOX4 TTR PLCL1 TSHZ3 KLF5 ZNF695 COL1A1 NMNAT2 ITGA2B DTX3 RPH3AL DDX60 LOC102724159 SHROOM3 PNMA1 KCNH3 CDON H3C2 NOXA1 SEMA3C FNDC7 NME1 VPS28 MYO7A EGFL7 C1orf198 FZD4 SMYD3 MYOM2 ZNF211 ADM5 NCOA7 SORD PTGR3 CA12 SEPTIN4 PLLP TBL1X SAMD9 CDKN2B IRS4 S100A16 TUBA4A PDXP GALNT6 DNAJC15 SCN3B TENT5B BBLN BCKDK SLC24A4 KLRG1 TRIB2 CDH23 PTPRS ZCCHC24 HTR6 NCAN ATG16L2 PRICKLE2 ABCA7 TNFRSF12A ASIC1 PHLDA2 GFPT2 HMOX1 RAB11FIP4 DMD CFAP53 TIPARP AMIGO2 RND2 ANXA2 SLC7A8 NLRP1 TRAP1 ABCC9 COL13A1 ABHD4 SDC4 BBOX1 ITGA9 ADGRB3 WBP1 GRIN2C REC8 CD37 ADGRG6 IFI35 NR1D1 HTRA1 SLCO5A1 ATP5F1D EBF2 CCDC3 BST2 KREMEN2 ZBTB49 TSPAN7 GAP43 HCN2 QARS1 PRSS35 ITPR2 TRIM47 YY2 PTF1A ATP1A3 PTPRD RARG ADGRF3 EPHA2 PLXND1 LAMA1 CLMB GAS6 DAGLA MRPL46 FBRSL1 GLA NIM1K DEF6 ENTPD5 SLC48A1 FZD10 RCBTB2 UNC5A POU3F2 NPAS1 MTA1 USH1C KLF9 ZNF432 CDKN1A DDR2 ERRFI1 DNAJB4 CPA4 LRRC20 NDUFB8 SEPTIN3 TMEM53 PRICKLE3 LRRC8D MLYCD ZNF383 SOX8 NHERF2 GALNT16 ZNF547 GATA3 PELI3 P2RX2 ARL4C GCNA BIRC3 GREB1 DLX3 TMEFF1 STX11 SMIM5 MRPL12 SMYD2 TLL2 SLC5A11 H2BC5 H2BC12 PYROXD2 YPEL5 CCBE1 BAG3 TBC1D4 SYT6 ADAMTS20 HOXA4 NOS2 COTL1 C1orf116 ST7 ZNF543 KIF26B GADD45G KRABD2 MICALL1 GYG2 SHISA8 KATNB1 SHISA4 MAML2 C5 LRIF1 RAMAC DYRK1A SLC2A6 AZIN1 LUM DTNB LINGO3 PRDM11 PIK3CD DNAI4 SYT7 KCNJ4 FDXR ADGRB2 TXNDC12 TSPAN5 ARHGAP27 NUTM2D SERINC2 KDR WNK2 MME ADAMTS1 HOOK2 BMP5 HIC1 SNAI2 HAPLN2 ZSCAN18 OBSCN AHR CFAP43 PELO DST LPAR2 TMEM79 IGSF9 CKB CITED2 ARC RAB21 TMC6 CPA2 TMEM74B SLC5A5 A2M GRID1 CCDC78 ATG9B ID1 RPL10 ALPK2 BMP8B CTSO ADORA1 ROM1 IGSF9B SH3PXD2B DLX1 CATSPERE CSRNP1 TMEM141 NAV1 LRRK2 ZNF155 KAZN NR4A1 SLC2A3 AFAP1 PROCR MBNL2 STK17B FAM81A NLRC4 EML2 HEY1 TMEM121 FIGNL2 SEMA4A ARMC3 LAMC3 SOCS3 NMRK2 TMOD1 LIMCH1 AHNAK2 PROCA1 SBK1 DNPH1 ODAD1 PDE1A H1-2 MC1R CCNA1 GPR176 MFSD6 TAS1R3 KCNN3 ABCC1 SEMA3B SRGAP3 SHD PPARG MANSC1 PPP1R14A APOC1 TLCD1 PCDH9 OCLN PDGFC RPL18A CCND1 AKAP6 PRR22 ITPR3 POLD4 H2BC11 TMSB4X TCF7L2 BHLHE40 CRACR2A RAP1GAP SLC39A10 CCDC61 SSTR2 CLVS2 GPC3 ZNF365 SRD5A3 TRIM38 KCNN1 KIF21B APEH DISC1 MR1 LIG4 NRXN3 CD36 GLIS1 SOWAHA LLGL2 MPST SGMS2 RND1 BOC SULF2 LOC400499 PRR35 PRDM8 SYBU FBXO41 PHACTR3 KLHDC8A FBXL16 FAM174B BCL10 SNAI1 NEFM COLEC12 SLC7A7 SNN STUM ADRB1 MRC2 ZNF230 TBCE PAQR5 MED12 ZNF721 GPLD1 PARD6B HSPA13 ENY2 ATP8B1 SIX5 TEAD1 TKTL1 LRP1B ADAMTS7 FKBP1B DOC2A NKX1-2 ECEL1 ARHGAP5 EYA1 TSC22D3 DUSP9 SYT3 TOGARAM1 TSHZ1 CNTNAP1 PTGES2 NPR3 CCDC57 BICDL2 CCNI2 SORCS2 NANOS1 S1PR1 TRABD2B SRMS SDHAF4 C2orf15 SYT2 ZFYVE28 TJP3 TFEB USH1G SDK2 SRCIN1 ATP5IF1 CLDN1 CHST11 H2BC15 KLHL4 RIT1 FIBP RAB12 REST MRAP2 CFHR3 KCNQ2 HCN4 CORO1A KLHL29 SPEF2 STAT1 H2BC17 LPAR3 CHTF18 PLTP ASAP3 CNOT4 C1QL4 BASP1 METRN PLEKHG5 DNM1 NOC4L KRT17 RBMS3 SLC33A2 SPATA9 MAFF NR4A3 APBA2 OR2B6 SLC38A3 ABHD8 ASPHD1 ABLIM3 FIBIN SMTNL2 BEGAIN GRID2IP NPFFR2 ICAM5 ANKAR DNAAF3 S1PR5 PTPRU TMEM63B TMEM100 GABRR2 PRSS23 PIGBOS1 TAF13 ZNF597 ST6GAL1 IL15RA TNIK VASH2 HLA-DMB NME4 NPR1 CDKN1B SAXO2 PACSIN3 FAM78A TCHH ZFX BRSK2 THBS1 ITPKA TESMIN ADGRL3 SLC37A4 TRIM66 ANKRD13B TGFB2 GPC1 CDH22 USP6 GKAP1 STS RASA3 PTPN21 IFITM3 RASSF6 HAS2 SLIT2 SEMA6B CLTCL1 TUFT1 EIF2AK2 GNGT1 SDC2 ZNF180 SLC29A4 MIMS1 KRT4 CGA SHANK2 SOX18 ENDOG WHAMM RBM24 METTL24 LAT2 B3GNT2 PPM1J COL5A3 DMRTA1 TEX14 RNF6 ALKAL1 MID1 CFTR AKR7A3 GAA SCNN1D KLRG2 NEFL TUBA8 CHCHD10 DCDC1 KNDC1 NLRC5 GRAMD1A SLC5A12 ARSA HMCN2 DPF3 ZDHHC8 IFI27 SH2B2 TSPAN18 ISG15 ZNF140 SDR39U1 DNAJB2 HOXC12 CHRNA4 RAD9B S100A4 SNCB ADGRA2 UBE2A YAP1 STMN2 ME3 MRPS18A HES7 SHLD3 AMPH LAMB1 PRPF18 FAM174A SCART1 CDH3 MVB12A ARHGEF17 ARG2 ERBB3 BLOC1S1 NXPH2 ODAD2 SLC1A1 EDA ZSWIM3 SYT11 PLA2G7 MAP2 SLC7A3 MAP3K6 GPR153 FLNA PRICKLE1 CKMT1A DUSP4 PLSCR4 BTBD19 OLFML1 RUBCNL ZCWPW1 MYT1 EML3 DUSP1 ACSS1 ZDHHC22 CFAP300 CPT1A TAC3 SLC6A1 APLN RAPGEF3 OPRD1 ATP10D SPTBN5 MMP15 MEIOC NICOL1 CARD9 LGALS3BP INPP5D PIGO GXYLT2 KRT10 IDI1 TENM4 TERT MATN4 CYP26A1 OGDHL MED26 SEMA7A REM2 ITM2A SLC30A3 OSBPL5 HEXIM1 PRKCG EPHX4 TPBG AMOT ZFP36 NFKBIZ CBS OXTR TRIM69 FNDC3B UQCRC1 MEIS3 CATSPER2 ZNF467 PALD1 GJB2 PCDH8 DCAF4L1 FGFR2 RFX2 GNG2 CASKIN1 GPC5 LAMA5 NTN5 RASL10B SEC31B PGLS PPP1R1A SPARC IGFL2 NEK11 FLRT3 STARD10 RASSF9 NMI ADAMTSL1 ENPP4 WNT9A CLCN4 GIPC3 SMIM10 EIF5A2 SULF1

Column: pnas.2310430121.sd03.xlsx-YAP-MAML2-PS-gene_name
Genes (62): SEMA3B NOS2 NLRP1 CCN1 PSG4 THBS1 RHBDF1 TNRC18 HSPB8 MYH2 ACTBL2 GLI2 CLCF1 EXTL1 LBH OLR1 GAD1 DKK1 JDP2 DDAH1 DDX60L KRT4 CYP1B1 PRR35 HIVEP1 FSTL3 L1CAM BCL9L SYNJ2 ELFN2 TNFRSF12A ADM ALPK2 LOXL4 CEBPD PDGFB TMEM130 SLC6A19 CYP26A1 IGFBP3 TMEM132E EMP1 SMOC1 POSTN CCN2 RAPGEF3 ACSM3 CSDC2 AHNAK FAT4 SHISA2 COL5A3 ANO7 ANKRD1 HPSE ZNF670 PILRB MAP3K7CL RPRM KLF7 CCL20 DUSP4

Column: pnas.2310430121.sd04.xlsx-YAP-MAML2_SPARK-OFF_control-gene_name
Genes (143): ZBTB4 PMM2 CTU2 C11orf71 EXOC3L1 NKX3-2 NUFIP1 BICDL2 FOXL1 MYOD1 PTRH2 RRP9 MAK16 SPATA6L STON1 FBLL1 ENO3 CYS1 KLHL24 MPHOSPH10 TSNARE1 TRMT61A POLR1G NOL6 RGS16 PTP4A3 PARP10 CCDC87 PUM3 BIK APOLD1 POLR3G GFOD1 SLC7A11 GLB1L ABTB1 GALC SIAH2 MAGI2 KRABD2 WDR36 C16orf86 NATD1 STXBP6 C17orf100 BMF CCDC86 PUS7 ZNF396 COL9A2 AHRR CHKA C1QTNF6 SLC24A1 SLC6A12 WDR3 HOXB4 PSG4 ZNF688 ORAI3 ESX1 TMEM37 CHAC1 FGF13 ABCA1 MRTO4 PER2 LYAR KAZALD1 SLC2A12 HAPLN2 HSPA8 ACADS RMI2 TEX19 CFHR3 NOP16 UBALD2 CHRFAM7A ING4 OTUD6B ANKRD31 CREB3L4 PBXIP1 HOXD12 LTV1 HBP1 RIOK1 SRRM3 CDH3 RPF2 SLC11A1 PLD6 IL23A HSPH1 DDX21 CYP27B1 VDR GNL3 STC2 SLC7A5 ESF1 NOC3L FRAT1 DNAJA1 TULP2 B3GNT9 YPEL3 UTP15 KCTD19 CHD1L GEMIN5 RBM24 PNO1 CCDC17 ZNF66 ARHGAP30 C1orf116 REPS2 CCDC170 MRPS17 ADSL DYRK1B GPNMB PAK1IP1 TMEM271 SLCO4A1 NLRX1 RRS1 GLYCTK PACRG TAF1A TMEM187 HK2 ENDOD1 EDA CDA IMP4 NUDT18 LOXL4 CHORDC1 LIF ITGB2
